Source: Rummagene, which extracts columns of genes from supplementary tables. Genes are given as human symbols even where the study used another organism, and not in the table's order.

Genes (25): KDM1A TCP1 CHD5 TRIM21 CCT8 MTA2 MYO7A ACTB HDAC2 CHD3 MTA1 SPEN FN1 CHD4 H2BC21 SPTBN4 SMC4 NSD1 SIN3B HDAC1 SIN3A RBBP4 VIM ASCC3 CNTRL
Column: ppat.1000965.s001.xls-Sheet1-Unnamed_2
Caption: confirmed by MS/MS analyses for at least 2 peptides were considered present (Fig. 1, **Table S1**)  List of proteins isolated with HDAC1 at 24 h following infection with HCMV. Protein name, gi number, number of peptides detected in the MS spectra, sequence coverage (%), XProteo score (d'), and amino acid sequences of peptides confirmed by MALDI IT CID are shown for the isolated proteins. Only proteins confirmed by the CID fragmentation of at least two peptides were included in the table. M* indicates an oxidation at methionine; # indicates unique peptides in protein isoforms.(0.06 MB XLS)  Click here for additional data file

Paper: PMC2891856
